Paper: PMC5398484
Gene lists read by software from the paper's tables and supplementary files (Rummagene). Names were converted to human gene symbols, whatever the organism studied; row order is not kept.

Column: pgen.1006693.s005.xlsx-heter-GxC_classification-ENSEMBL
Caption: Fig 3A, S11 and S12 Fig, **S4 Table**  Tabular summary of results from the monocyte gene expression analyses.The result table is provided as separate supplementary information file.(XLSX)  Click here for additional data file
Genes (661): HRAS MUL1 ADGRE2 MCMBP HAUS8 RRM1 ANXA11 SPIRE1 FUCA1 PTK2B NUP210 DEGS1 CYB5R3 MRPS15 CEP85L ADARB1 MAN2A1 TIMM10 CCDC154 HPS5 PLTP TSEN34 SEMA4B BARD1 CMKLR1 LTA4H ATG16L1 TAGLN FKRP SLC19A1 PLD2 EIF2AK1 ATP5MC3 SERINC3 SLC44A2 ITGAM GPBAR1 CALU WRAP73 TMEM18 GDPD5 CDKN3 TECPR1 SAT2 MTMR3 KIF1B PDCD6 NUDT14 TSPAN3 PDGFB LYSMD4 CEPT1 AASDH SRI LEMD2 ACOT7 FOLR3 ZYX SERPINB8 PLCG2 UBAP1 ARMC7 GCH1 NAA38 PHF11 TSPO CLK4 PTTG1IP TMC6 TRIB3 PPP2R3C ECHDC3 CTNS MBTPS1 LSS SGF29 THOC5 EVI5L COMT LILRA5 EIF2A LY96 CD300LB ANKMY2 DGCR8 FAH RPL28 SNCA BANP LITAF ACTR1A RAC1 OSER1 ANXA6 TFAM COA1 CCDC50 IRF2BPL KCTD10 MICB CRYL1 CCAR2 PTPN1 ZNF25 ASAH1 ENTPD4 CST3 ANXA2 GLIPR1 IER3 FAS P3H1 DENND4C VPS11 LARP1 ZNF83 SELENOO RANGAP1 B4GALT4 CLEC12A CAMK2D MTDH L3MBTL3 RBCK1 UCKL1 ENGASE VNN1 MAP3K20 TULP4 PIGQ ABHD17C IDH2 PTDSS2 HSPBAP1 DRAM2 U2AF1L4 RAB20 CANT1 SLC25A37 ZSCAN21 LPAR1 CHFR TREM1 GDE1 PCK2 RETREG1 KYAT3 MAP3K7CL FOXRED2 TRIP11 ATOH8 UGGT2 PROK2 C11orf21 PSD4 RAPGEF1 CLEC1A HAGH TSTD1 SLC11A1 PTGR1 COLEC12 LACTB SETMAR PPP2R5A HK2 MLEC TGFBI GPD1L SARAF THEM6 TMEM87B CSTF3 COG4 NIPSNAP3A TMEM45B SLC1A4 IFNGR2 VPS28 TFB1M AIRIM EVL GAA CARD16 KCTD12 ALDH3A2 DBNL THEMIS2 TTLL12 VENTX STAMBP RNPS1 EYA3 MMD GIMAP5 TMEM9B ISOC1 MRPL35 METTL21A CITED4 RNASEL TTC13 UBAC1 ZNF613 SIRT5 RNF144B P4HTM FHL3 MPZL1 PSTPIP1 UBN1 CEP85 SLC8B1 CUTA CYP2S1 DTD1 NDUFAF2 ABCG1 PREX1 ATF6 SNX5 TSPYL1 RNASE6 TRIM4 SNAP29 GORAB TRIM6 SNAPC4 MRPL39 SNU13 VWF P2RY2 ACACB SUSD1 DRAM1 NIPA1 DHDDS TATDN3 SLC39A11 MGAT4A RNASE4 GALC KMO MKRN2 CKB RIN3 LAMTOR5 USP30 AP3M2 FAM120B MTMR2 MFHAS1 TSPAN32 LYRM4 OSGEP ATP2B1 NDUFS3 BIN1 LNPEP CMTR2 NTPCR ITGB1BP1 NOL6 CTSH GOLGA5 SLC31A2 ANKRD10 PLA2G4C MICA GSDMD MS4A14 ZNF333 TTC23 ASGR2 DPH3 BBS4 MTFR1 ARHGAP15 UBE2E2 MAST3 AKR1B1 RTN4IP1 CBL YBEY ASPHD2 MYBPH NECTIN2 CLEC7A CCDC32 SUOX OLR1 CCT8 GNB5 ACTMAP STX6 DAGLA ACCS TBC1D2 CDK5RAP3 PRKCB TSPAN33 NT5DC2 SLC2A9 CCDC174 FEZ2 POC5 SLC22A5 SNRNP25 ZCRB1 VPS9D1 OAS1 CXCL16 ZBTB4 ENPP2 PGM2 GPR183 NINJ1 ZNF544 VEGFB PITPNA ABCA1 TMEM51 SLC41A3 DNAJA4 LRRC8C TMEM170A IQGAP1 ST3GAL5 IFITM2 CD300C TPRG1L PSMG1 FAM89A KIF21B IQCB1 PEX14 SURF6 DOP1B USP39 UROS GPRC5C SIPA1L2 CCDC88A SLC7A5 ENDOG LMNA BLVRA TBC1D14 MGST2 HMGN4 STK36 UCP2 ARHGAP27 TOMM40L NUAK2 ARF4 ST6GALNAC2 GFM1 ACP3 TSEN15 RASSF4 STX2 TBC1D31 RNASEK NFXL1 PPP3R1 PLEKHF2 CARD9 LUZP1 SERAC1 SCD5 TRPM4 CNDP2 ME2 IFNAR2 SLC2A5 TMEM50A NAAA TAF1B BCL11A ABCF1 TEFM FMO4 TGM2 NME7 ZC3H3 TMEM144 MIF4GD SLC7A7 UFSP1 CAT WDSUB1 FBXO38 LAMTOR3 CDK10 SLC39A3 REV1 FCGRT SAYSD1 ZMIZ2 ARHGEF11 ITPR1 ZNF641 SNAPC3 TRANK1 FECH DYNLL2 AVL9 BCAT1 OSCAR LXN CTNNAL1 CD300A TBK1 NCK1 MS4A4A ADGRE1 BHLHE40 CYB5B TXNL1 MTHFR VNN2 STRADA DAPK1 MACROH2A2 ATG10 ATP8B4 GCNT2 PARP14 MTSS1 SH3BP1 RAB34 PAPSS1 THNSL2 TYMP PYGB MRPL15 CRISPLD2 AGTRAP DNASE2 DAB2 PLAUR PARVB CALHM2 DYSF ALOX15B SP140L PMAIP1 ARRDC2 NR1H3 PPAN-P2RY11 PPM1G SNAI3 SCARB2 GSAP KIAA0930 WDR4 PPP4R1 DCAF4 INPP5B NCAPD2 PISD ENOSF1 GNPDA1 AP3B1 LCLAT1 FAM177A1 ZFAND5 PNPO TGFBR2 SYNGR1 C1orf122 BRI3BP DSE ATP9B RBM23 ATP6V1E2 NEK6 NUP42 TRAM2 PACC1 BTBD1 LRRC14 FCAR NEDD4 RMC1 SHKBP1 CARHSP1 SRP54 ARHGAP22 INAFM1 AGA MPZL2 GPATCH2L AIMP2 IL1R2 MEFV NINJ2 WIPI2 ARL15 CLYBL SULF2 ANG H6PD GSTM4 ZNF586 EIF4E3 IFNAR1 SMOX LACTB2 CHI3L2 CD37 TTF2 DDX60L MED16 SNX19 RAB3IP IGFLR1 VARS2 ST3GAL6 TP53INP1 DDAH2 GGCX CASTOR1 AKT1 LST1 POLR1F TAP2 ZBED5 LMBR1 LILRB4 PRRC1 RPS6KA1 MKNK2 FAM120AOS CDC25B CDA HMBS ATXN1 BATF3 CERS2 DSTYK SCAMP1 DTNBP1 RAB38 SIRPA MVB12A LEPROT CTSB SLC48A1 ANPEP SLC25A29 MFSD6 POP5 PAM TRIT1 ECHDC2 ANXA5 DUSP10 CD40 MRPS26 MFN2 NSFL1C MRPL18 PADI4 RAP2A SMU1 SLC36A1 DDX42 AMFR EIF3B TJP2 TRMO STARD5 SLC49A4 MCOLN2 TANGO2 SLC2A8 CD33 HSD17B12 IWS1 LGALS1 CYBRD1 COPG2 OMA1 LANCL1 FCRLB CLIP2 SLC66A3 DYRK4 SLC20A1 EOGT PFKFB2 BAIAP2 DUSP3 MBP RCSD1 ALKBH3 TMEM129 WDR11 TPP2 PIGP AOC1 DCBLD2 PSMG3 SLC35C1 TST CSTA ZMAT3 MPC1 CRY2 ASAP2 CYP1B1 C1RL ADCY3 INF2 CALML4 SLC22A16 NIP7 NMRK1 DUSP18 PAG1 RGS10 PHGDH TOM1 BCL2L13 NSUN2 FBXL5 LHPP NPRL3 EFCAB14 CHMP4B SPINT1 PKD2 PIK3C2A NDUFV3 KLHL8 POLR1H ZFYVE26 RMND1 ERO1A COMMD5 CTSC ACYP2 SLC35F2 TP53I3 RPL9 WDR25 ERICH1 ACAD8 ARSB SRGN PELO SWAP70 PLAAT3 NUDT2 VWA5A BST2 YWHAG SERPINA1 BET1
